Gene lists read by software from the paper's tables and supplementary files (Rummagene). Names were converted to human gene symbols, whatever the organism studied; row order is not kept.

Genes (1888): A3GALT2, AADAT, AANAT, ABCB5, ABCE1, ABCG5, ABHD3, ABHD5, ACADL, ACAP2, ACBD4, ACOX3, ACSM4, ACTC1, ACTL6A, ADAD1, ADAM17, ADAM29, ADAM33, ADAMTS17, ADAMTS6, ADAT1, ADAT2, ADGB, ADGRA2, ADGRA3, ADGRB3, ADGRE2, ADH1B, ADI1, ADIPOR2, AEN, AFAP1L2, AFDN, AGAP1, AGBL2, AGL, AGMO, AGTR1, AGXT2, AHCYL2, AHI1, AKAP1, AKR1C3, AKT2, ALG2, ALKBH4, ALOX15, ALPL, AMACR, AMT, ANAPC16, ANGPT4, ANGPTL3, ANGPTL5, ANKDD1A, ANKH, ANKLE2, ANKRD20A1, ANKRD34B, ANKRD34C, ANKRD6, ANKS1B, ANKUB1, ANO3, ANO4, ANO6, ANXA13, ANXA2R, ANXA8L1, AOC2, AOC3, AP1AR, AP1S1, AP1S3, AP2A2, AP3B2, AP3M2, AP4B1, AP4S1, API5, APIP, APOD, APOL3, APOL4, APOM, AQP11, AQR, ARB2A, ARFGEF1, ARFGEF3, ARHGAP23, ARHGAP6, ARHGAP9, ARHGEF7, ARL13A, ARL17A, ARL4A, ARL5B, ARMC12, ARMC5, ARPC1B, AS3MT, ASAP3, ASB14, ASB6, ASB8, ASCL3, ASCL4, ASL, ASNS, ASNSD1, ASTN2, ATAD1, ATAT1, ATF7IP, ATG7, ATP2C1, ATP5MC1, ATP5MF, ATP5MF-PTCD1, ATP5PD, ATP6AP1, ATP6V1C1, ATR, ATXN7L2, ATXN7L3B, AUTS2, AVL9, B3GALT1, B3GALT2, B3GNT5, BABAM1, BACH1, BAG1, BAG2, BAG6, BARD1, BATF2, BAZ2B, BBS2, BCKDHA, BCL11A, BCL2L14, BCL7A, BCOR, BDH1, BEND4, BFSP1, BICDL2, BLTP3B, BMF, BMP2K, BMP4, BNIP5, BOLL, BORCS6, BPIFA2, BRCA1, BRD10, BRD9, BRDT, BRINP3, BRPF1, BSDC1, BST1, BST2, BTBD3, BTF3L4, BTG4, BTN2A2, BUB1B, BUB3, C11orf52, C11orf65, C14orf93, C15orf40, C16orf78, C16orf82, C16orf95, C19orf25, C19orf44, C1R, C1RL, C1orf105, C1orf216, C22orf15, C22orf39, C2CD5, C2orf69, C3orf18, C6orf47, C7orf33, C7orf57, C9, C9orf43, C9orf72, CA13, CA14, CACNA1F, CACNA2D3, CACNG6, CACTIN, CADM2, CADM3, CALB1, CALCRL, CAMK1G, CAMK4, CAMLG, CANX, CAPN3, CAPN7, CAPNS1, CAPRIN1, CARD11, CARMIL1, CASP1, CASP14, CASP2, CASQ2, CASTOR2, CATSPERT, CBX5, CCAR1, CCDC102B, CCDC112, CCDC117, CCDC12, CCDC146, CCDC148, CCDC159, CCDC17, CCDC179, CCDC18, CCDC191, CCDC198, CCDC47, CCDC62, CCDC66, CCHCR1, CCL16, CCNB2, CCNDBP1, CCNT2, CCR3, CCT8, CCZ1, CCZ1B, CD163L1, CD300LD, CD3D, CD46, CD53, CD79A, CD80, CD8A, CDC14A, CDC20B, CDCA3, CDH17, CDH8, CDK1, CDKN3, CDS2, CDY1, CDY1B, CEACAM6, CEACAM7, CELSR3, CENPF, CENPI, CENPK, CENPN, CEP112, CEP126, CEP350, CEP70, CEP95, CEP97, CFAP157, CFAP221, CFAP418, CFAP65, CFAP69, CFAP90, CFL2, CGGBP1, CH25H, CHCT1, CHD1, CHIC1, CHRNA5, CHRNB1, CHST12, CHST2, CHST9, CHTOP, CIMAP3, CISD1, CLDN1, CLDN18, CLEC14A, CLEC2B, CLIC5, CLIC6, CLN6, CLP1, CLTB, CLUL1, CLXN, CLYBL, CNDP2, CNGB1, CNIH2, CNPY1, CNPY4, CNTNAP3B, COBL, COBLL1, COG5, COL4A4, COL6A5, COL6A6, COL8A1, COLEC11, COMMD1, COMMD2, COMP, COPS2, CORT, CPB2, CPLANE1, CPNE4, CPNE6, CPNE8, CPT1B, CR2, CRABP2, CRAMP1, CRB1, CREB5, CREM, CRIM1, CRIPT, CRISPLD1, CROT, CRTC1, CSF2RB, CSGALNACT2, CSNK1G2, CSRNP2, CSRNP3, CSTF2T, CT55, CTDP1, CTDSPL2, CTHRC1, CTIF, CTNNA1, CTSO, CTTN, CWH43, CXCR6, CXorf38, CYBB, CYP11B1, CYP19A1, CYP1A2, CYP2B6, CYP2U1, CYP2W1, CYP4F22, CYRIA, CYTH3, D2HGDH, DAOA, DBI, DBT, DCAF16, DCDC1, DCK, DCLK3, DCP1A, DCTN3, DDHD1, DDO, DDOST, DDX1, DDX23, DDX39B, DDX59, DEDD, DEFB131A, DELE1, DENND10, DENND4A, DEPDC4, DEPDC7, DES, DEUP1, DFFA, DGKZ, DGLUCY, DHDDS, DHODH, DHRS12, DIS3L, DIXDC1, DLD, DLX6, DMTF1, DNAAF1, DNAAF10, DNAH12, DNAH8, DNAI3, DNAJB13, DNAJB7, DNAJC1, DNAJC21, DNAL1, DNASE1L3, DNER, DNM1, DNM1L, DOCK7, DOLK, DOP1B, DPEP2, DPEP3, DPH3, DPP8, DRD3, DSC1, DSC2, DSC3, DSG1, DTNB, DUSP29, DYNC2LI1, DYNLT1, DYRK2, DZANK1, E2F6, E2F8, EBF1, EBI3, EBP, ECH1, ECHDC1, ECM1, ECT2, EDA2R, EDDM3A, EDDM3B, EDEM3, EEF1AKMT3, EEFSEC, EFCAB11, EFCAB13, EGFR, EGR2, EIF1B, EIF4E, ELAPOR1, EMILIN2, EMP1, ENAH, ENC1, ENPP3, EOMES, EPB41L2, EPC1, EPHX1, EPHX4, EPPIN-WFDC6, EPS15L1, EPSTI1, EQTN, ERCC1, ERCC2, ERG, ERI1, ERICH5, ERICH6, ERICH6B, ERLIN2, ERMAP, ERN1, ERN2, ERVFRD-1, ERVV-1, ERVV-2, ETNPPL, ETS2, ETV7, EVI2A, EXO1, EXOC6B, EYA4, F2RL3, F8A1, FAAP24, FABP7, FADD, FAF1, FAM110A, FAM110C, FAM111A, FAM120AOS, FAM131A, FAM133A, FAM168B, FAM169A, FAM177A1, FAM181A, FAM209B, FAM20A, FAM216A, FAM217A, FAM228A, FAM228B, FAM32A, FAM81A, FAM9C, FAN1, FANK1, FAXC, FBXL12, FBXL14, FBXL17, FBXL20, FBXL7, FBXO33, FBXO34, FBXO8, FBXW2, FCHO1, FCRL4, FGD2, FGF11, FGF18, FGF23, FHDC1, FHL1, FICD, FIGNL1, FILIP1, FITM2, FKBP14, FKBP7, FLCN, FMN1, FMR1NB, FNDC7, FNIP2, FOXD4, FOXD4L1, FOXD4L3, FOXD4L4, FOXD4L5, FOXD4L6, FOXM1, FOXP1, FOXR2, FREM1, FRMD3, FRMPD2, FRRS1L, FSD1, FSD1L, FSIP1, FSTL1, FUNDC2, FUT3, FUT8, FYCO1, FZD9, G2E3, GAB1, GAB4, GABRR3, GAD2, GANC, GAR1, GARIN2, GAS6, GATC, GATM, GBP1, GBP2, GBP7, GCC2, GCFC2, GCM1, GCNT3, GCSAM, GDAP2, GDE1, GDF3, GDF5, GDF9, GDPD1, GET1, GFI1B, GFM2, GFRA1, GGA1, GGA3, GID8, GIGYF1, GINS4, GIT2, GJA9, GKN1, GLDN, GLI2, GLIS2, GLRX2, GM2A, GNA13, GNRH1, GNRHR, GOLGA6C, GOLGA6L10, GOLGA6L4, GOLGA6L9, GOLGA7, GOLGA8H, GOLGA8K, GOLGA8M, GOLGA8O, GOLPH3L, GON4L, GORAB, GOSR2, GPATCH2, GPC2, GPC4, GPC6, GPER1, GPHB5, GPI, GPR137B, GPR15, GPR160, GPR161, GPR32, GPR87, GPSM1, GPX1, GRB7, GRN, GRPEL2, GSDMB, GSDMC, GSTA4, GSTZ1, GTF2A2, GTF2H2, GTF2H2C, GTF2H2C_2, GTF2H3, GTF3C4, GTSE1, GUF1, H1-2, H2AJ, H2AZ1, H2BC3, H4C12, H4C9, HADHB, HAND2, HAUS1, HCRTR1, HDDC2, HDDC3, HDGFL3, HEATR9, HECTD4, HERC1, HERC3, HES1, HEXIM2, HHAT, HIBCH, HIGD1A, HIGD2A, HINFP, HIP1, HIVEP1, HIVEP2, HJURP, HLA-DOA, HLA-F, HLCS, HMBOX1, HMCES, HMGA2, HMGCLL1, HMGCR, HMSD, HMX2, HNRNPA1L2, HNRNPH1, HOGA1, HOMER3, HOOK3, HOPX, HOXA1, HOXB3, HPS4, HSD17B11, HSD17B13, HSDL1, HSDL2, HSFY1, HSH2D, HSP90AA1, HSP90AB1, HSPA13, HSPA4, HSPA5, HTATIP2, HTR2A, HTR2B, HTR3E, IFI30, IFI44L, IFNAR2, IFNGR2, IFT122, IFT22, IFT38, IFT70A, IFT74, IGF1, IGF2, IGF2BP2, IGFBPL1, IGIP, IGSF1, IGSF10, IHO1, IL12B, IL13RA2, IL1A, IL1RAP, IL2, IL20RA, IL37, IL38, IL9, ILKAP, ILRUN, IMPG1, INPP5B, INPP5D, INPP5F, INSL4, INSYN2A, INTS15, IQCB1, IQCH, IRAG2, IRF6, IRF9, IRGQ, ISCA2, ISY1, ISY1-RAB43, ITGA8, ITGAM, ITGB1, ITIH5, ITPRID2, IWS1, JAM2, JARID2, JUNB, KANK4, KATNA1, KBTBD12, KBTBD6, KCNA5, KCNAB2, KCNB2, KCND1, KCNE1, KCNE3, KCNH1, KCNJ1, KCNMA1, KCNQ3, KCTD17, KCTD18, KDM1B, KDM2A, KDM5D, KHDRBS1, KHDRBS2, KIAA0232, KIAA1328, KIF13A, KIF13B, KIF16B, KIF2C, KIFC3, KLHDC7B, KLHL7, KLK4, KLLN, KLRG1, KPRP, KRR1, KRT2, KRT23, KRT26, KRT77, KRT84, KRT85, KRTAP11-1, KRTAP24-1, KRTAP4-11, KRTAP4-3, KRTAP4-8, KRTAP5-5, KRTAP9-2, KRTAP9-8, L3HYPDH, L3MBTL4, LAMC1, LANCL1, LANCL2, LARP6, LAYN, LCLAT1, LDHA, LEF1, LEKR1, LGALS8, LGI4, LHB, LHCGR, LHX3, LIAS, LILRB3, LIMA1, LIMS2, LIMS3, LIN7C, LINS1, LIPH, LMAN1, LMAN1L, LMNTD2, LMO1, LNX2, LOC100996401, LOC400499, LONP2, LPIN3, LPL, LRFN3, LRIT3, LRP2BP, LRRC10B, LRRC17, LRRC23, LRRC66, LRRC71, LRRC8C, LRRFIP1, LRRIQ1, LRRIQ3, LRRN4, LRSAM1, LRTM2, LSAMP, LSM12, LSM14A, LSM3, LSM5, LTA4H, LTBP1, LTBR, LUM, LURAP1, LUZP1, LY9, LYPD5, LYPD6B, LYRM2, MAF, MAFF, MAFK, MAGEE1, MAGEE2, MAGEH1, MAGI1, MAGI2, MAGT1, MANSC1, MAP1S, MAP3K1, MAP3K5, MAP4, MAP6, MAP7D1, MAPK10, MAPK14, MAPK1IP1L, MARK4, MASP2, MAST3, MATCAP2, MATK, MAX, MBNL1, MBNL3, MCL1, MCM7, MCM9, MCMDC2, MCOLN2, MCPH1, MCRS1, MCTP1, MECOM, MECP2, MEGF11, MEI4, MEPCE, METAP1D, METRNL, METTL18, METTL25, METTL3, METTL5, MEX3A, MGP, MIA3, MICAL2, MID1, MID2, MIER1, MIF4GD, MINPP1, MIPOL1, MKNK2, MLXIPL, MMACHC, MME, MMP13, MMP8, MMRN1, MOB3B, MOCS2, MOGS, MOSPD2, MOSPD3, MPC1L, MPP1, MPP7, MPV17, MPZL1, MRGPRX1, MRGPRX4, MRNIP, MRPL30, MRPL35, MRPL37, MRPL4, MRPL40, MRPL50, MRPS10, MRPS14, MS4A8, MTCL3, MTERF2, MTF1, MTMR10, MTOR, MTRFR, MTUS2, MUC21, MYBBP1A, MYCBPAP, MYDGF, MYH7B, MYL1, MYL6B, MYLK, MYO18B, MYOT, MYT1L, NAA11, NAA15, NAA50, NABP1, NABP2, NACA2, NAGS, NAIF1, NALCN, NAPA, NARS2, NAT10, NBPF10, NCAM1, NCAPD3, NCBP2, NCEH1, NCF1, NDST3, NDUFA12, NDUFB5, NDUFV3, NEDD9, NEIL3, NETO1, NETO2, NF1, NF2, NFIX, NFKBIZ, NFYB, NGFR, NHLH2, NHSL2, NICN1, NID2, NIPAL2, NIPAL3, NIPSNAP3B, NISCH, NIT1, NKAIN1, NKIRAS1, NLE1, NLGN1, NLRP14, NME4, NOC3L, NOL3, NOLC1, NOS1, NOS3, NOTCH2, NOTCH4, NOVA1, NR2C1, NR2C2, NR2F2, NR4A3, NREP, NRIP2, NRN1, NSF, NSMAF, NSRP1, NTRK2, NUBP2, NUDCD1, NUDT12, NUDT8, NUP133, NUP42, NXPE1, NXPE2, NXPE3, NXPE4, NXT2, OAT, OCEL1, OCM, OCM2, OCSTAMP, ODAD2, ODAD4, ODR4, OGFRL1, OPN3, OPRM1, OR10H3, OR10H4, OR10R2, OR10Z1, OR1J2, OR1M1, OR2A1, OR4F6, OR51G1, OR5K4, OR7C2, OR7G1, ORAI2, OSTN, OTOF, OTUD6B, OVCH2, OVGP1, OXR1, OXT, P2RX5, P2RY14, P2RY2, P3H1, PABIR3, PACRGL, PAGR1, PAIP1, PALB2, PAM, PAPOLA, PAPOLB, PAPPA, PAQR5, PARK7, PARN, PARP1, PARP12, PARP15, PATL1, PATZ1, PAXIP1, PBK, PBLD, PBX1, PCBP3, PCDH10, PCDH11X, PCDH17, PCDH9, PCDHA2, PCDHA8, PCDHB5, PCDHGA10, PCDHGA6, PCED1A, PCGF1, PCLAF, PCNA, PCNX4, PDC, PDCD10, PDCD6IP, PDCL2, PDCL3, PDE10A, PDE1C, PDE3A, PDE6G, PDGFD, PDIA3, PDK3, PDK4, PDP1, PDSS2, PDZD7, PDZD8, PEAK3, PEG3, PEX1, PEX16, PEX19, PEX5L, PFKM, PGGT1B, PHACTR1, PHACTR4, PHC2, PHF12, PHF20, PHF21A, PHTF2, PHYHIPL, PIAS1, PIERCE2, PIGF, PIGL, PIK3C2B, PIP, PIP5K1B, PIPOX, PJA1, PKDREJ, PKMYT1, PKN3, PLA2G3, PLA2G5, PLCB2, PLCH1, PLD1, PLEKHA1, PLEKHA3, PLEKHG5, PLGRKT, PLPP1, PLPPR4, PLS3, PLSCR5, PLTP, PML, PMPCB, PNPLA5, PNPT1, PNRC1, POC1A, POGLUT1, POGLUT3, POLH, POLR2F, POLR2J, POLR2J2, POLR2J3, POLR3B, POLR3D, PON2, POU4F2, PPA2, PPDPFL, PPHLN1, PPM1F, PPP1R3G, PPP1R9A, PPP3CA, PPT2, PPTC7, PRAF2, PRDX3, PREPL, PREX2, PRKACB, PRKRA, PROSER3, PRPF3, PRPSAP2, PRR23C, PRR27, PRRC2C, PRSS35, PRSS54, PRXL2C, PSMA5, PSMD10, PSMD13, PSMD5, PSMD7, PSMF1, PSMG1, PTAR1, PTCD1, PTCD2, PTCH1, PTCHD1, PTCHD4, PTGER3, PTGES3L, PTGR2, PTPN6, PTPN9, PTPRG, PTPRT, PUM1, PWWP2A, PXDN, PXK, PXMP2, QNG1, QRSL1, R3HDM1, RAB14, RAB19, RAB1A, RAB28, RAB37, RAB3D, RAB3IP, RAB40A, RAB4A, RABL2B, RABL6, RAD18, RAD52, RAI14, RALGPS2, RANBP3L, RASA2, RASD2, RASGEF1B, RASL11A, RASSF4, RASSF6, RAX, RBBP6, RBFOX3, RBM23, RBM28, RBM43, RBM48, RBPJL, RBPMS, RCOR3, RCSD1, RD3L, REG4, REPS2, RESF1, RFC2, RFESD, RFLNB, RFX5, RFX8, RGL3, RGPD4, RGPD5, RGPD6, RGPD8, RGS11, RGS13, RGS22, RHBDD1, RHBDD2, RHBDD3, RHBDF2, RHOB, RIC1, RIC8B, RILPL2, RIMKLB, RIOK1, RIPK1, RIPK4, RIPOR3, RLIG1, RMDN2, RMI2, RNASE7, RND2, RNF103, RNF111, RNF113A, RNF122, RNF126, RNF13, RNF152, RNF166, RNF182, RNF19A, RNF220, RNF32, RNF41, ROPN1L, RPE, RPF2, RPGR, RPH3A, RPL22L1, RPL28, RPL38, RPL7L1, RPP25L, RPS11, RPS17, RPS3, RPS6, RPS6KA1, RRM2, RRN3, RSBN1, RSPH10B, RSPH10B2, RUBCNL, RUFY4, RUNX2, RWDD2B, RXFP1, S100A14, S100P, S1PR3, SAG, SAMTOR, SAP130, SASS6, SAXO6, SAYSD1, SBDS, SBK1, SCAF4, SCAPER, SCGB1A1, SCGN, SCLT1, SCMH1, SCML2, SCRN1, SCRN3, SCYL2, SCYL3, SDCCAG8, SDR16C5, SEC14L4, SEC16A, SEC22C, SEC23A, SEC24A, SEC24C, SEC31A, SECISBP2, SELENBP1, SEM1, SEMA3A, SEMA3C, SEMA3E, SEMA4D, SEMA6D, SENP6, SEPHS2, SERINC5, SERPINA10, SESN3, SETX, SEZ6, SEZ6L, SF3B1, SFRP1, SFTPB, SFXN2, SFXN3, SGCA, SGCB, SGF29, SGK3, SH2D6, SH3BGRL3, SH3BP4, SH3YL1, SHC4, SHE, SHOC2, SHQ1, SHTN1, SIDT1, SIGLECL1, SIM1, SIMC1, SINHCAF, SIPA1L1, SIPA1L3, SIVA1, SKA3, SKAP1, SKIDA1, SLA, SLAIN1, SLC10A1, SLC10A3, SLC10A4, SLC11A1, SLC11A2, SLC12A3, SLC14A1, SLC16A14, SLC17A4, SLC22A3, SLC22A8, SLC23A1, SLC24A3, SLC24A4, SLC25A15, SLC25A18, SLC25A30, SLC25A38, SLC26A7, SLC28A1, SLC2A1, SLC35E3, SLC35G1, SLC38A4, SLC38A7, SLC44A5, SLC45A4, SLC46A3, SLC4A10, SLC4A1AP, SLC4A5, SLC61A1, SLC67A2, SLC6A2, SLC6A4, SLC71A1, SLC7A1, SLC7A2, SLC7A4, SLC9A1, SLC9A2, SLC9A7, SLC9A8, SLC9C2, SLCO3A1, SLITRK1, SLITRK5, SLMAP, SMAD9, SMAP2, SMARCA5, SMARCAD1, SMARCE1, SMC4, SMC5, SMG9, SMIM10, SMIM18, SMIM9, SMN1, SMN2, SMNDC1, SMPDL3A, SNAI2, SNAP23, SNAPIN, SNRNP40, SNTB1, SNW1, SNX16, SNX18, SNX2, SNX24, SNX31, SOCS7, SON, SORBS1, SORCS1, SORCS3, SOX3, SP110, SP5, SP8, SPAG11A, SPAG11B, SPAG16, SPAG6, SPARC, SPATA18, SPATS2L, SPC24, SPEM1, SPG7, SPICE1, SPIN2A, SPIN2B, SPINDOC, SPINK13, SPINK8, SPMAP1, SPMIP2, SPMIP7, SPON2, SPOP, SPRED3, SPRR1A, SPRY3, SPTA1, SPTBN5, SPTLC1, SPZ1, SRCAP, SRP72, SRRM1, SRSF10, SRSF12, SRSF5, SSBP2, SSTR3, ST3GAL3, ST3GAL5, ST3GAL6, ST7L, ST8SIA4, ST8SIA6, STAC2, STAT3, STATH, STEEP1, STIM1, STK3, STRADA, STRAP, STRBP, STUM, SUMO2, SUN1, SUPT6H, SUPT7L, SYPL2, SYT14, TAAR2, TAAR6, TAB2, TACC2, TACR1, TAF12, TAF1A, TAF1D, TAL1, TAMM41, TAOK2, TARBP2, TARS2, TAS2R1, TAS2R7, TASOR, TATDN2, TATDN3, TBC1D2, TBX22, TBXAS1, TCEANC, TCERG1, TCF12, TCF21, TCF4, TCHP, TCP11X1, TCTN1, TECRL, TEF, TENM1, TENM2, TENT4B, TET1, TET2, TEX10, TEX35, TEX46, TFAP2B, TFF3, TG, THADA, THAP2, THEMIS2, TICAM2, TIGD3, TIGD6, TINAGL1, TINF2, TIPE3, TJP2, TLCD2, TLR3, TLR7, TLR8, TM2D1, TMBIM1, TMC3, TMED7-TICAM2, TMEM108, TMEM119, TMEM121B, TMEM126B, TMEM144, TMEM151B, TMEM164, TMEM185B, TMEM214, TMEM221, TMEM225, TMEM235, TMEM254, TMEM270, TMEM35A, TMEM38B, TMEM40, TNC, TNFRSF8, TNFSF14, TOM1L1, TOP2B, TOR2A, TOR3A, TOX, TPM3, TPRG1, TRA2B, TRABD2A, TRAF3, TRAFD1, TRAK1, TRAPPC8, TRHDE, TRIM24, TRIM31, TRIM34, TRIM41, TRIM58, TRIM6, TRIM6-TRIM34, TRIM7, TRIM9, TRIP11, TRIP13, TRIQK, TRIR, TRMT10A, TRMT5, TRNT1, TRPA1, TSC22D1, TSC22D4, TSHR, TSR3, TTC14, TTC19, TTC39B, TTI2, TTLL4, TTPA, TUBA1A, TUBA1C, TUBB2A, TUBGCP3, TUT7, TWF1, TXNDC12, TXNDC5, TXNDC8, TXNRD3, TYMS, UBA2, UBE2D3, UBE2V1, UBQLN1, UBXN7, UEVLD, UGT1A10, UGT1A6, UHRF2, ULBP2, ULK4, UNC13C, UNC5CL, UNG, UPF2, USP29, USP31, USP38, USP43, USP48, USP8, USPL1, UTP4, UTP6, VAMP3, VAMP8, VAV1, VCPKMT, VEPH1, VPS26A, VPS33A, VPS53, VPS54, VRK2, VSIG10L, VSIG4, VTA1, VWA7, VWA8, VWC2, WBP1L, WDR11, WDR12, WDR20, WDR33, WDR35, WDR45, WDR49, WDR7, WDR75, WDR83OS, WDR87, WDTC1, WFDC10A, WFDC3, WIPF3, WIPI2, WWC3, XAF1, XCR1, XIRP1, XKRX, XPNPEP3, XPO6, XRCC2, XRCC5, XRRA1, YIPF1, YIPF4, YTHDC2, YWHAZ, YY1AP1, ZBBX, ZBED2, ZBED5, ZBED6, ZBTB11, ZBTB16, ZBTB26, ZBTB33, ZBTB6, ZBTB7C, ZBTB8A, ZBTB8B, ZC3H13, ZC4H2, ZCCHC4, ZCCHC9, ZDHHC16, ZDHHC21, ZEB1, ZFP2, ZFP64, ZFP69, ZFPM2, ZFY, ZFYVE26, ZFYVE28, ZGLP1, ZGRF1, ZIC1, ZIM2, ZIM3, ZMAT1, ZNF100, ZNF124, ZNF174, ZNF202, ZNF224, ZNF226, ZNF236, ZNF25, ZNF276, ZNF3, ZNF333, ZNF37A, ZNF383, ZNF385A, ZNF385D, ZNF394, ZNF414, ZNF420, ZNF423, ZNF438, ZNF443, ZNF45, ZNF451, ZNF461, ZNF500, ZNF506, ZNF518A, ZNF530, ZNF532, ZNF540, ZNF546, ZNF551, ZNF580, ZNF584, ZNF585B, ZNF607, ZNF619, ZNF638, ZNF644, ZNF672, ZNF69, ZNF699, ZNF766, ZNF772, ZNF799, ZNF805, ZNF823, ZNF829, ZNF879, ZNF891, ZNRF2, ZP4, ZZEF1
Column: 204_2016_1668_MOESM3_ESM.xlsx-miR-1303-hsa-miR-1303
Caption: Supplementary material 3 (XLSX 401 kb)

Genes (37): ADAMTS17, AEN, AP1S1, ASTN2, BMP2K, C1orf105, CCDC148, CDH8, CLDN1, COBLL1, DEPDC7, DNAI3, DNER, EGFR, ENC1, GPR87, GPX1, H1-2, H2AJ, H4C12, H4C9, IGFBPL1, MAF, MYOT, NABP1, OXR1, PAIP1, PCDH9, PCNA, PDK4, POLH, RABL2B, RNF182, SHC4, SPATA18, UBE2V1, ZNF423
Column: 204_2016_1668_MOESM3_ESM.xlsx-miR-1303-Unnamed_1
Caption: Supplementary material 3 (XLSX 401 kb)

Paper: PMC5104806 (part 7 of 7)
